Paper: PMC9282635
Source: Rummagene, which extracts columns of genes from supplementary tables. Genes are given as human symbols even where the study used another organism, and not in the table's order.

Column: ijmm-50-3-05169.nxml--Name
Caption: mechanism of action and/or treatment strategies of several types of Ca2+ channels in NAFLD (**Table II**)  Role of Ca2+ channels in the development of NAFLDTPC2TRPV1TRPV4TRPM2IP3R1IP3R2VACD1SOCEOrai1P2X7RKCa3.1
Genes (7): ITPR1, ITPR2, KCNN4, TPCN2, TRPM2, TRPV1, TRPV4
